Paper: PMC11090850
Gene lists read by software from the paper's tables and supplementary files (Rummagene). Names were converted to human gene symbols, whatever the organism studied; row order is not kept.

Column: 1672-9145-2024-56-4-538.nxml--Gene
Genes (13): CYBB, C5AR1, MNDA, ITGB2, SRGN, CSF2RB, MPEG1, CSF1R, HCK, LILRB2, GAPDH, STAB1, PLEK

Column: 1672-9145-2024-56-4-538.nxml--Feature
Genes (12): CSF2RB, CYBB, LILRB2, ITGB2, STAB1, PLEK, CSF1R, HCK, MPEG1, MNDA, C5AR1, SRGN

Column: 23482Supplementary_Table_S1.xlsx-Sheet1-Unnamed_0
Genes (38): PTAFR, TLR4, DNASE1, PIK3CA, RIPK3, IL1B, TLR2, MTOR, CXCL8, ENTPD4, CSF3, SELPLG, MPO, KCNN3, ATG7, ELANE, MMP9, SIGLEC14, CYBB, IL17A, AKT1, TLR7, AKT2, CTSG, IL6, TLR8, ITGAM, ITGB2, MAPK1, CLEC6A, TNF, RIPK1, SELP, PADI4, HMGB1, MAPK3, F3, IRAK4

Column: 23482Supplementary_Table_S1.xlsx-Sheet1-Unnamed_2
Genes (37): CTSG, IL1B, MAPK3, RIPK3, TLR8, F3, PADI4, PIK3CA, ATG7, AKT1, ITGB2, RIPK1, TLR2, ITGAM, IL17A, ELANE, SIGLEC14, ENTPD4, CXCL8, IRAK4, HMGB1, MTOR, SELPLG, TLR7, CSF3, KCNN3, IL6, TLR4, PTAFR, CYBB, MMP9, AKT2, CLEC6A, MPO, SELP, TNF, MAPK1
